Paper: PMC11930375
Gene lists read by software from the paper's tables and supplementary files (Rummagene). Names were converted to human gene symbols, whatever the organism studied; row order is not kept.

Column: mmc1.pdf-64-Unnamed_0
Genes (35): CD226, TNFSF9, VTCN1, CD27, HAVCR2, TNFRSF18, CD96, CD200, ICOS, TNFRSF9, NECTIN2, FGL1, CD86, TNFRSF14, CD200R1, CD80, CEACAM1, PVR, TNFSF4, PDCD1, BTLA, HMGB1, TNFSF14, LGALS9, CD40, LAG3, CD70, CD276, CD40LG, TIGIT, CD160, TNFRSF4, TNFSF18, CD28, CD274

Column: mmc1.pdf-69-HMGB3
Genes (47): GMNN, BASP1, DKK1, AURKA, EPCAM, FGF3, NOTCH3, KRT7, THY1, CDC20, HGF, NQO1, PTGDS, MYH4, ANGPT2, PCSK1, GP2, DLK1, REG3A, FCRLA, TBX3, NRCAM, CD44, PAK3, DLL1, BIRC5, CALCA, PDCD1, IGF2BP3, CD24, IL6, LGR5, ADM, MKI67, CD34, JAG1, FGF4, ANGPT1, IGF1R, VCAN, NOTCH4, KIT, CD274, LAMA3, MDK, CCL5, KRT19
